Source: Rummagene, which extracts columns of genes from supplementary tables. Genes are given as human symbols even where the study used another organism, and not in the table's order.

Genes (6): C2, C3, C4A, C5, C6, C7
Column: 40814_2025_1710_MOESM1_ESM.docx-3-SL

Paper: PMC12625117
